Paper: PMC9018153
Gene lists read by software from the paper's tables and supplementary files (Rummagene). Names were converted to human gene symbols, whatever the organism studied; row order is not kept.

Column: main.nxml--Gene_name
Caption: al. (2010). The RT-PCR analysis of genes expression was performed using primers listed in **Table 2**  List of gene primer sequencesIL-1βRIL-2IL-4IL-6IL-10IFN-γLYZMHC-IIZO-1Claudin-3OccludinGAPDH
Genes (7): GAPDH, IL10, IL2, IL4, IL6, LYZ, TJP1
